Paper: PMC5386306
Source: Rummagene, which extracts columns of genes from supplementary tables. Genes are given as human symbols even where the study used another organism, and not in the table's order.

Column: pgen.1006684.s013.xlsx-IPA_Upstream_regulators-Ingenuity_Pathway_Analysis_IPA_-_Upstream_regulators_analysis_Fischer_s_exact_test_p_0_05
Caption: selected threshold (Fischer’s exact test; p<0.01) are listed for the four analyzed datasets in **S5**  Results of IPA analysis for all datasets.(A) Significantly enriched functional annotations for each dataset. (B) Significantly regulated molecular networks. A log(p) transformed score for each network is calculated by IPA tool, where p-value is obtained from Fischer's exact test. A threshold of >10 score was used to filter the significant networks. C) Significantly regulated upstream regulators. IPA upstream regulator analysis predicted the significant upstream transcription regulators and kinases/phosphatases using a filter criteria of p<0.05.(XLSX)  Click here for additional data file
Genes (104): AFF4, AIP, AIRE, ARID3A, BCL11B, CBFB, CCNT1, CDK11B, DACH1, DAXX, DMRT1, EHMT2, EIF2AK1, EN1, EN2, ERN1, FES, FGF2, FIGLA, GATA2, GATA4, GDF2, GFI1B, GTF2I, HDAC3, HDAC8, HEYL, HMGN1, HNRNPK, HOXC9, HOXD9, IKBKE, IRF3, IRF5, IRF7, IRF9, JUND, KLF4, LHX6, MAGI2, MAPK9, MARK2, MED6, MERTK, MKNK2, MUSK, MYRF, NCOA2, NEO1, NFATC2, NKX3-2, NTF4, OTX2, PALS1, PATZ1, PAX6, PHB1, PIM1, PIM2, PLK2, PLK4, POU3F1, PPP3CB, PRKAA2, PRKCG, PRRX2, PTF1A, PTPN1, PTPRJ, RNF14, RNF4, RNF6, SALL4, SIN3A, SIX3, SMARCB1, SOCS3, SOX10, SOX9, SP6, SPIB, SQSTM1, STAT1, STAT2, TBK1, TEAD2, TIMM50, TLE4, TLE5, TLX1, TNK1, TNK2, TP53, TRIM24, TRIM25, TRIM32, TRIM66, URI1, YBX3, ZNF217, ZNF282, ZNF85, ZNF91, ZSCAN10
